Source: Rummagene, which extracts columns of genes from supplementary tables. Genes are given as human symbols even where the study used another organism, and not in the table's order.

Genes (46): ARF6 ARHGAP9 ARHGEF2 ARL8A CDC42SE1 CYTH1 CYTH2 CYTH3 DNMBP EHD1 EIF2S3 FBXO8 GBP2 GIMAP5 GIMAP6 GIMAP8 GNG10 KRAS KRIT1 LRRK1 MAPKAP1 MFHAS1 POLR2J2 PREX1 RAB11A RAB11FIP3 RAB27A RAB5B RABEP1 RABGAP1 RAC1 RALGPS2 RAPGEF2 RASA2 RASGRP1 RGS16 RGS3 RHOBTB3 RHOC RRAGC SEPTIN10 TBC1D4 TNIK TUBB2A TUBB2B USP6NL
Column: 1755-8794-1-45-S2.xls-Sheet1-Unnamed_2
Caption: significance of the overlap between specific GTP-related genes differentially expressed in each sample. With 6**2**  Additional file 2GTP-related probes differentially regulated in at least two patients compared to controls. Table, sorted by gene symbol, of Affymetrix probes differentially regulated in at least two affected BMPR2 mutation carriers compared to unaffected. Values that are differentially expressed at least 1.4× with a minimum 150 absolute change are highlighted in yellow; between 2 and 4 of the affected values for each probe will thus be altered  Click here for file

Genes (84): ADGRG5 AGPAT3 ANKH BCL11A BMP2K CCR7 CD180 CFP CHI3L2 CISH CKLF CLIC6 CMIP CMTM3 CSGALNACT2 CTSC CXCL10 CYP1B1 DNAH17 DNASE1 DNASE1L3 DRC8 ENDOD1 EOMES FAIM FBXO11 FLNB FUBP3 FYN GAP43 GIMAP1 GIMAP5 GIMAP6 GIMAP8 GLIPR1 GPER1 GPR15 GPR55 HAVCR2 IFT80 IL12RB2 ITGB1BP1 KCNMB1 LATS2 LGALS14 LMO7 MCFD2 MCTP2 MED30 MICB MOB3B NR2F2 P3H2 PRKCH RAD51AP1 RALGPS2 REXO2 RGS3 RHOC RIGI RPL37A RPL38 SAMSN1 SEC22C SEPTIN10 SPARC SPINT2 ST3GAL6 SYNGR1 SYNPO TAF6 TBC1D24 TBXT TFPI2 TIMD4 TM2D1 TP53I3 TWSG1 USP6NL WIPI1 WWC3 XCL1 XCL2 ZNF395
Column: 1755-8794-1-45-S1.xls-Sheet1-Unnamed_1
Caption: of unaffected to affected mutation carriers using moderately strict criteria (false discovery rate of **1**)  Additional file 1Genes Differentially Regulated in Affected vs Unaffected BMPR2 Mutation Carriers. Table, sorted by gene ontology group, of genes differentially regulated between affected and unaffected BMPR2 mutation carriers, including fold changes, absolute values, and associated GO consortium terms  Click here for file

Genes (6): CYP1B1 NR2F2 PRKCH RHOC SEPTIN10 TWSG1
Column: 1755-8794-1-45.nxml--Gene
Caption: using Primer3 from sequences downloaded from Genbank, with primers tested for specificity by BLAST ([**2**)  Primer SequencesB-ActinCYP1B1NR2F2PRKCHRHOCSEPT10TWSG1

Paper: PMC2561034
